Paper: PMC11388381
Source: Rummagene, which extracts columns of genes from supplementary tables. Genes are given as human symbols even where the study used another organism, and not in the table's order.

Column: pnas.2407016121.sapp.pdf-210-Gene
Genes (37): TACC2 WWP1 HGF REV1 SNRK PTEN GPD1L CCNG1 ALDH1A1 SESN1 PPARG TGFBR2 TCF7L2 ANXA4 FOXO3 ERBIN PRKCE RHOB MACO1 NECTIN3 SNX2 GOLGA4 DAPK1 PTCH1 TMOD1 RAB5A EIF2AK3 APC HADHB PIK3R1 GNAQ USP48 DLC1 BTG2 HSD17B4 PURA KLF6

Column: pnas.2407016121.sapp.pdf-211-Unnamed_0
Genes (36): PRC1 TK1 SPC24 MCM4 MKI67 INCENP TOP2A CDC6 AURKA BUB1B RRM2 HMGA1 KNL1 MCM5 TPX2 CDCA3 KIF11 DTYMK ASF1B MCM2 SPAG5 CHEK1 PLOD2 NEK2 KPNA2 CDCA8 E2F1 MAD2L1 DEPDC1 RACGAP1 POLQ CDK1 NUSAP1 STIL KIF18B MCM6

Column: pnas.2407016121.sapp.pdf-212-MTHFD2
Genes (20): STIP1 PDAP1 E2F2 LDHA NSD2 PUS1 TCOF1 POLA2 RBL1 PSMC4 GINS3 PGK1 PSMG1 MMS22L FBXO5 KIF20B AK4 PSMC3IP PAICS GINS4
